Paper: PMC4506402 (part 3 of 3)
Source: Rummagene, which extracts columns of genes from supplementary tables. Genes are given as human symbols even where the study used another organism, and not in the table's order.

Column: 13072_2014_359_MOESM6_ESM.xlsx-PANC1_HPNE-Unnamed_9
Caption: in normal cells. To determine the extent to which the epigenetic inhibitors ICG-001 and C**6**  Additional file 6: Drug responses of genes altered in tumors. (XLSX 348 KB)
Genes (399): SIGIRR, ZBED5, PAPSS2, MT1X, ZNF195, EID2, DUSP3, IRAK2, GIT1, NTN4, CUTC, TCF7L2, PRXL2A, NEXN, HES6, THY1, SMIM29, PABIR2, COL7A1, SMAD3, P4HA2, RCAN1, LRRC8A, CITED4, RPP25, CSF1, MED29, EIF3K, CSRP1, CCN2, SEPTIN11, ARHGEF6, KLHL9, HERPUD1, GPX8, PLIN2, IFFO2, ARHGEF19, FAM222A, TRIB2, CDKN1A, CRIP1, NIPSNAP2, RELB, SERINC2, SUPT5H, EFEMP2, TMEM187, ATP6V0E2, CHPF, DKK3, ITGA2, ATF5, NECAB3, RASSF7, TSHZ3, EPS8, CD44, PMAIP1, CHCHD7, SMTN, ENG, STAT5B, JDP2, ITPR3, CDCA7, RAI14, PLEKHA1, MARCKS, MCFD2, SLC7A1, ECH1, OSTC, RHOB, MPRIP, CAMK2N1, WWTR1, CLIC4, CLDN11, PCDH7, PLAU, ANKRD13A, GNG11, CTDSPL, MARCKSL1, CCND3, DCBLD2, CALU, APH1B, MYL6, PLAC8, SOCS2, UNG, APOE, TPST2, EDARADD, TYSND1, NFKB2, NFIL3, STC2, TNFAIP2, PHF14, ERRFI1, CYB5R3, TACC2, FEM1C, HEXD, TNFRSF21, NPW, MID1IP1, IGFBP4, CTHRC1, QTGAL, ARID3B, ABCD1, CD99, RPS16, DHRS4, FNBP1, TACC1, CAT, HLTF, DHX32, GATA2, MUC1, UPP1, TCEA3, MRPS12, MFGE8, HOXC9, KCNMA1, STEAP1, PLCD3, NMRAL1, ZFP36L1, PAF1, CORO1C, ZFP36, PERP, DUSP5, PAK4, TP53I11, PIM2, MAP3K10, KDELR3, KLC1, TRIM47, SLC66A2, LASP1, PIDD1, PCBD1, ZHX3, CEP70, SLC67A1, LYN, FAAP100, CCDC74B, SFRP1, PHGDH, PSMC4, HTRA1, TCEAL8, EMP1, CCDC106, PGGHG, ACTR1B, PRR13, SRGN, OAF, PHF10, GBE1, USP12, TUBB6, EPHA2, BAIAP2L1, EHD2, DENND5B, EPHB4, SFXN4, TMEM171, BEX3, FXYD5, EHD4, SARAF, PRKAR1B, ANPEP, NXN, RHOBTB3, ZDHHC14, A4GALT, RNF44, RNF130, MCRIP2, APPL2, CST3, MT1M, FLNC, MAP3K14, CSPG4, ADGRG1, TSEN34, AP2S1, TM4SF1, MAPRE2, ATP8B3, KLF2, CRIP2, ISOC2, SLC29A1, TRPM4, DUSP14, SEC13, TSLIG3A, GSE1, HIF1A, CYRIB, TRIM6, SOX9, SAMD4B, FBXO17, TCEAL9, ANXA1, EVI5L, TAP1, MPP1, CAPN12, TARBP1, FOXC2, TBX2, FBXO27, MGMT, FGFRL1, LHFPL6, EID3, FBL, CYP1B1, RAC3, NECTIN3, SLC25A22, LMF2, CKB, CTSL, KCTD15, ICAM1, ETS2, PSAP, CALM1, NRP1, CCDC24, CHCHD10, ABRACL, ADGRG6, ECHDC2, PLAGL2, CEP85, DYRK1B, CARD10, TGFB1I1, P3H2, MYH9, OPLAH, MCCC2, UPF3B, UQCRC2, TGFBI, PSMB9, FZD2, FAM162A, NIBAN2, NAXE, RRAGA, ALCAM, SMIM3, EEIG1, NFKBIE, INPP1, MAP4K5, SHB, STAT3, IRX3, SDHAF4, ANXA5, PLEKHG2, MAPKAPK3, ACTB, ADRA1B, STAT2, PGAM5, TRAM2, PPP2CB, MRTFB, GLRX, NR2F2, LPAR1, AKT2, ME1, RRP7A, SYDE1, SLC25A10, DUSP1, NUAK1, SLC20A1, MAP1B, RBM24, ACTN1, ADARB1, ATP8B2, ERCC2, SLC44A2, HBEGF, NFKBIB, KCTD9, PEA15, UBTD1, DDAH1, IDH2, YIPF5, WIPI1, ZBTB44, BAIAP2, KRT18, BRI3BP, BCAS4, BBX, NSUN5, LAMA5, BCL3, SLC26A6, CHRNA5, KMT2A, F12, SKA2, CFD, FSTL3, UCP2, MPV17L, FKBP11, SELENOW, EXTL2, SLC35F2, DKK1, LPP, PFKFB4, MYL9, PLEKHG4, MIF4GD, PWWP2B, UAP1L1, TLCD1, ADA, AP2B1, LAYN, STK26, PPP1R15A, FBXO6, NRGN, PARP14, DCTN6, SERPINH1, TCTA, MT2A, SLC30A1, KRT80, SARS2, CCNE1, CKAP4, THBS3, MDK, SPHK1, DHRS4L2, FRAT2, ZBTB5, METRN, RPS6, TMEM132A, SLC43A2, PARVA, ABCC1, FKBP5, FOXQ1, ITGA5, RND3, CAPG, CNN3, PCK2, MYBL1, CYSTM1, SEC24D, EID2B, SEC31A, PALLD, EPM2AIP1, FDFT1, VEGFC, NPEPL1, TRPV2, UBE2D4, KRT8, PYCARD
